Gene lists read by software from the paper's tables and supplementary files (Rummagene). Names were converted to human gene symbols, whatever the organism studied; row order is not kept.

Genes (7): SIRT1 SIRT2 SIRT3 SIRT4 SIRT5 SIRT6 SIRT7
Column: ijms-22-12263.nxml--Human_Sirtuin
Caption: of the sirtuin family have different locations and varying enzymatic activities, as shown in **Table 2**  Human sirtuins and their C. elegans homologs; enzymatic activity and functionSIRT1SIRT2SIRT3SIRT4SIRT5SIRT6SIRT7

Paper: PMC8619060
